Paper: PMC13630620
Source: Rummagene, which extracts columns of genes from supplementary tables. Genes are given as human symbols even where the study used another organism, and not in the table's order.

Column: v1.xml-Table_5-F
Genes (10): ATP5PF F10 F11 F12 F2 F3 F5 F7 F8 F9
